Source: Rummagene, which extracts columns of genes from supplementary tables. Genes are given as human symbols even where the study used another organism, and not in the table's order.

Genes (7): C3 CD1A CD4 F3 F7 SLC10A4 SLC25A5
Column: fnhum-15-795006.nxml--Channel_index; Table_1.DOCX-0-Channel; Table_1.DOCX-1-Channel
Caption: the robustness of SampEn and PEn with the small changes of the embedding parameters. **Table 5**  P-values of the correlation analysis of the complexity featuresC3F3F7FzO1O2P3P4T3T4T5T6

Paper: PMC8830486
